Source: Rummagene, which extracts columns of genes from supplementary tables. Genes are given as human symbols even where the study used another organism, and not in the table's order.

Genes (9): STAT1, IL12RB1, IL12RB2, IL18, TLR6, IL1A, SLC6A3, TLR4, IFNGR2
Column: nihms-642457.nxml--Unnamed_1
Caption: difference in significance (data not shown). In the age x genotype analysis for RSTR (**Table 5**)  Genotype x age interaction analysis of RSTRGeneIFNGR2IL12RB1IL12RB2IL18IL1ASLC6A3STAT1TLR4TLR6

Paper: PMC4352113
